Source: Rummagene, which extracts columns of genes from supplementary tables. Genes are given as human symbols even where the study used another organism, and not in the table's order.

Genes (10): PPP1R12A, MYH14, CDC42, CALM3, MYLK, PPP1CB, FLNA, RAC1, MYL6, MYL9
Column: DataSheet_1.docx-1-ID
Caption: gene for quantification, and the primer sequences are listed in the supporting information ( **Table S1**)  Click here for additional data file

Paper: PMC9009388
